Gene lists read by software from the paper's tables and supplementary files (Rummagene). Names were converted to human gene symbols, whatever the organism studied; row order is not kept.

Genes (9): C6 CD1A CD1C C4A C7 C2 C5 CD1D C3
Column: 12870_2016_968_MOESM4_ESM.docx-0-Super_pool_ID
Caption: 6.96 million, with average read length varying from 81 to 98 bp. (Additional file **4**)  Super pool wise sequencing statistics. (DOCX 15 kb)

Paper: PMC5423428
